Paper: PMC13804770
Source: Rummagene, which extracts columns of genes from supplementary tables. Genes are given as human symbols even where the study used another organism, and not in the table's order.

Column: resprot-v15-e99627-s001.docx-1-Stimulus
Genes (11): BBS9, C12orf57, C2, C3, C4A, C5, C6, C7, C9, PLAC8, SUPT20H
